Source: Rummagene, which extracts columns of genes from supplementary tables. Genes are given as human symbols even where the study used another organism, and not in the table's order.

Genes (200): VIP OLR1 CSF3 NMUR1 KLF6 IL6 CX3CL1 ADRM1 CD70 PLAUR MMP14 IFNGR2 ICAM4 BTG2 RIPK2 SCN1B CXCL10 LYN HAS2 P2RY2 CD82 CSF3R IL18 CYBB LPAR1 ATP2C1 GNA15 MSR1 PCDH7 BST2 TLR1 ICAM1 ADGRE1 LAMP3 IL18R1 PROK2 RAF1 IL7R IFITM1 CXCL11 CCL20 SLC7A1 DCBLD2 TNFSF15 ITGB3 EMP3 TLR3 FPR1 MARCO PTPRE IRAK2 SPHK1 NOD2 CD14 SLC7A2 IL1R1 FFAR2 GP1BA IRF7 AXL C5AR1 CHST2 SERPINE1 GABBR1 BEST1 ADM IL15 CCL24 OPRK1 KCNA3 KCNJ2 AQP9 LTA CALCRL FZD5 KCNMB2 SLAMF1 STAB1 EIF2AK2 P2RX7 SELL PTAFR GPR183 PTGIR ADORA2B TPBG CCL5 PTGER2 IL4R GCH1 PVR TACR3 TNFSF9 NDP ICOSLG TNFSF10 CCL2 PDE4B CD48 CD55 AHR OSMR SLC28A2 NPFFR2 CSF1 KIF1B APLNR CCRL2 SGMS2 HPN TNFRSF9 NFKBIA SLC11A2 ITGA5 CXCR6 SCARF1 CCL7 TIMP1 CXCL9 ACVR2A ABI1 IL1A INHBA EBI3 HIF1A SLC31A2 CXCL8 PSEN1 CLEC5A IL15RA SLC4A4 LY6E OSM CXCL6 LDLR MYC HRH1 SELE CMKLR1 LCK PDPN RTP4 CD40 SELENOS CDKN1A TACR1 NLRP3 IL2RB ACVR1B TAPBP ABCA1 TNFRSF1B RASGRP1 IL1B SEMA4D RHOG IFNAR1 F3 C3AR1 GPC3 LCP2 MEP1A LIF NMI GNAI3 SLC1A2 BDKRB1 TLR2 IRF1 ATP2A2 TNFAIP6 NAMPT MET CCL17 SRI ATP2B1 MEFV P2RX4 CCR7 MXD1 RNF144B IL10RA GPR132 EDN1 HBEGF PTGER4 RELA NFKB1 RGS1 ITGB8 IL12B EREG ROS1 SLC31A1 RGS16 IL10 IL18RAP CD69 PIK3R5 CCL22
Column: IRNF_A_2577849_SM1708.xlsx-Table_S2-Supplementary_Table_2_Complete_gene_lists_grouped_by_functional_pathways

Genes (200): FERMT2 COL8A2 MGP MMP1 RHOB ITGB5 LOX TNFAIP3 GJA1 COL11A1 SGCB CDH2 WNT5A ACTA2 TGM2 TGFBI SPP1 SCG2 AREG SERPINH1 MXRA5 CDH6 ECM2 PDLIM4 THY1 ITGAV CXCL8 CALU FMOD LOXL2 CALD1 TNFRSF11B MFAP5 FN1 CADM1 FOXC2 PVR PPIB COL1A1 FAS GADD45B TIMP1 COL5A2 BDNF CCN1 MAGEE1 PRSS2 MMP14 MATN3 FUCA1 IGFBP3 CXCL12 NTM SNAI2 POSTN ECM1 FSTL1 FLNA NID2 FBN2 COL4A1 ENO2 DPYSL3 LAMA3 THBS1 IL32 COL5A1 IGFBP2 PLOD3 LAMC2 TAGLN VEGFA DST PDGFRB FBN1 COLGALT1 VIM MCM7 PRRX1 MMP2 RGS4 LAMC1 LOXL1 COMP TIMP3 COL12A1 NT5E CDH11 LUM GPC1 COL6A3 SERPINE1 FSTL3 BGN FBLN2 TPM2 GADD45A PMEPA1 SLC6A8 PLOD1 MEST SGCD CXCL1 TGFBR3 VCAM1 CTHRC1 COL5A3 COL3A1 SERPINE2 OXTR SLIT3 EDIL3 COL7A1 TGFB1 IGFBP4 TPM4 FBLN1 JUN BASP1 FGF2 P3H1 CD59 ELN COPA PFN2 CXCL6 TNC SDC4 SPOCK1 SAT1 SFRP1 ABI3BP THBS2 COL16A1 SPARC LRP1 GREM1 ITGA5 WIPF1 APLP1 ITGB1 CCN2 HTRA1 TNFRSF12A PLAUR LAMA2 TFPI2 SNTB1 FZD8 COL1A2 ITGA2 ANPEP IL15 DKK1 MSX1 CAPG NOTCH2 VCAN NNMT DAB2 PLOD2 COL6A2 PMP22 CD44 SFRP4 LAMA1 ID2 CRLF1 QSOX1 PCOLCE2 DCN LGALS1 LRRC15 MATN2 ADAM12 MYL9 PTHLH BMP1 TPM1 INHBA PTX3 PCOLCE MMP3 SGCG FAP EFEMP2 COL4A2 GPX7 VEGFC SLIT2 SDC1 ITGB3 CAP2 GAS1 IL6 MYLK EMP3 GEM FBLN5 GLIPR1
Column: IRNF_A_2577849_SM1708.xlsx-Table_S2-Unnamed_1

Genes (87): NFKBIA CHP2 MYD88 PRKACG TP53 TNFRSF10B CFLAR PPP3CB IL1RAP AKT3 TNFRSF10A PPP3CC PRKAR2A CASP10 IKBKG FAS PIK3R2 PRKX CAPN1 TNFRSF10D BIRC2 APAF1 IL3 FADD PPP3CA NFKB1 PIK3R3 CSF2RB TNF RELA IRAK3 PRKACA CASP3 CASP8 TNFSF10 PRKACB CASP9 BAD IRAK4 DFFB IL1B TRADD IL3RA IRAK1 AKT1 EXOG CHP1 CASP7 PRKAR1B CHUK AKT2 PRKAR1A PIK3CG PIK3CB NTRK1 CYCS RIPK1 PRKAR2B CASP6 BID ATM IL1A TNFRSF10C TNFRSF1A IKBKB DFFA IRAK2 BIRC3 CAPN2 MAP3K14 BCL2 PIK3R1 PIK3CD BCL2L1 FASLG XIAP BAX ENDOG TRAF2 PIK3R5 AIFM1 NGF PPP3R2 IL1R1 ENDOD1 PPP3R1 PIK3CA
Column: IRNF_A_2577849_SM1708.xlsx-Table_S2-Unnamed_2

Genes (125): CTNNB1 IL7 IQGAP2 TUBGCP2 CCL26 CCL13 IGFBP4 MMP12 IGFBP1 DKK1 CCL5 CCL24 CXCL1 KITLG MMP1 PAPPA VEGFA WNT2 PLAT PIGF PTGES SEMA3F GMFG PECAM1 VEGFC CD55 CCL16 CXCL8 ETS2 CSF1 NRG1 PLAU ICAM1 C3 CXCL10 PTBP1 IL32 EREG IGF1 CCL3 HMGB1 TNFRSF1B FGF1 ACVR1B GEM MMP2 IL6ST ESM1 VGF MIF MMP14 EGF AXL WNT16 IL10 HGF MMP9 CCL7 ANGPT1 EGFR LCP1 TNFRSF10C INHA CSF2RB PGF ANGPTL4 CCL20 TNFRSF11B CTSB MMP3 EDN1 IGFBP3 SERPINB4 CCL2 AREG FAS ICAM3 MMP10 BMP6 CST4 BEX3 CXCL2 ITGA2 TIMP2 PTGER2 FGF7 JUN IL15 CXCL3 SCAMP4 CD9 CCL8 CXCR2 IGFBP5 IGFBP2 CCL1 IGFBP7 SERPINE1 NAP1L4 IL2 GDF15 MMP13 TNFRSF1A SPP1 SELPLG RPS6KA5 SERPINE2 CXCL16 TNF ITPKA CCL4 CCL3L1 IGFBP6 CSF2 IL6 IL18 PLAUR FGF2 IL1B BMP2 ANG IL1A SPX CXCL12 IL13
Column: IRNF_A_2577849_SM1708.xlsx-Table_S2-Unnamed_3

Genes (221): IFNG NRG2 TM9SF1 WDR45B ATG9A NCKAP1 ITPR1 CASP3 BIRC6 ULK2 ATG4B ATG16L2 CAMKK2 HSPA8 TBK1 P4HB PIK3C3 ATG12 RAB24 CCR2 CASP8 ATG5 HGS FOXO1 PEA15 ITGB4 CXCR4 GABARAPL1 KIF5B LAMP2 ATG4A DIRAS3 FKBP1B PPP1R15A RAB11A MAP1LC3C MTMR14 AMBRA1 ZFYVE1 ATG13 CLN3 BNIP1 RUBCN IRGM CHMP2B BAK1 FOS PRKAB1 ATG3 DNAJB9 CAPN10 NFKB1 IKBKE RELA BCL2L1 SPNS1 FAS SPHK1 MTOR APOL1 RAB7A CFLAR RB1CC1 RGS19 ITGB1 SIRT1 SAR1A GRID1 CHMP4B ARSA WIPI1 HSP90AB1 GRID2 RACK1 SH3GLB1 RB1 PTK6 CX3CL1 CCL2 ATIC HDAC1 DDIT3 ATG16L1 STK11 PIK3R4 PEX3 TMEM74 RAC1 NBR1 TUSC1 ARNT SERPINA1 CTSD CAPN2 ERBB2 ITGA6 HDAC6 MAPK8IP1 MBTPS2 ATG2B CD46 TP53INP2 BAG3 GABARAPL2 MAP1LC3A MAPK3 BID ERO1A CASP4 ITGA3 CASP1 GAA CDKN2A ST13 NFE2L2 DAPK1 HIF1A HSPB8 TP73 EDEM1 PTEN EIF4EBP1 NKX2-3 RPS6KB1 ATF6 ATG9B RAB33B VMP1 USP10 PRKCD DRAM1 LAMP1 PRKAR1A NPC1 MAPK1 BECN1 MAPK9 MAPK8 RAB1A DAPK2 ARSB GAPDH VEGFA RPTOR RAB5A HSPA5 DLC1 PELP1 ULK1 ATG4C BIRC5 CDKN1A GNAI3 CAPNS1 ATG10 WDFY3 TP53 ATF4 ATG4D WDR45 MAP2K7 FADD RAF1 PINK1 UVRAG MLST8 CALCOCO2 CDKN1B CTSB EIF2S1 VAMP3 MAP1LC3B PEX14 KLHL24 SQSTM1 TSC2 CANX ULK3 EGFR NAMPT NAF1 PARP1 GOPC IKBKB CAPN1 FKBP1A ATG14 CTSL FOXO3 SUPT20H NRG1 DNAJB1 VAMP7 NRG3 WIPI2 BAX TP63 IL24 GABARAP PRKCQ SIRT2 EIF2AK2 EIF2AK3 ATG7 NLRC4 SESN2 BAG1 TSC1 ATG2A EEF2 EIF4G1 ERN1 BCL2 ATG101 BNIP3L TNFSF10 RHEB EEF2K BNIP3 MYC PRKN
Column: IRNF_A_2577849_SM1708.xlsx-Table_S2-Unnamed_4

Genes (1333): RORA BIRC5 NCAM1 FRZB CUL1 POMC TOR1A MMP13 ODC1 RELA NQO2 SMPD1 HSPA8 TFAM NTRK1 DNAJC13 SPR AR MAOB DMD SMARCA4 AREG MT-ND4 TSC2 EGF B2M ACADVL ETS1 TIMP1 FKRP GAL RAG2 LRRK2 DRD1 TPO BCL2 LEP CXCL1 TNFRSF1A GPX7 CAPN3 CAV3 FKBP5 PARP1 GSTA2 MTTP ASL CYB5R3 PRKN TPH1 GAD1 TP53 BLOC1S1 GDF15 NPPB PIGA AOC3 MMP9 ACO2 CYP17A1 STAT3 IGF1R SGCB NOS3 MTRFR NCF1 SCO2 PNPT1 F2 DES NRAS VCAM1 EP300 NAT2 KLF4 CXCL2 CRHR1 IFNAR1 HBEGF LONP1 SFTPD OTC ALOX15 TP53INP1 OGDH SPARC CYBA PRKAB1 ACSL4 SCN4A NR3C1 SORL1 NLRP1 ITPR1 DDIT3 CD46 TGFA TGM2 DUSP1 FOS ACACA SCP2 STK4 MUC5AC MAP3K1 DNAH8 GSS TRIM21 SELL PSEN2 IGF2 CHUK HBB KL TYMP TJP1 GLS GNAS ERBB2 CST3 BMP4 GLUL ACTG1 EZH2 HRAS NDUFAF2 PIK3CB IGF2BP1 RPS27A GSTM2 PTX3 HAMP DNMT1 PEX5 LBR MAPK9 TFEB MT-ND3 ACOX1 PDIA3 TLR9 JUN GRIA1 EPAS1 FOXP3 SLC6A4 HSPD1 SIRT3 IAPP ADRB2 GAP43 CXCL10 CUL3 ELAC2 ALAD GH1 CD34 MCU ENO2 DNASE1 LOX NPM1 SIAH1 PRDX4 CHAT SFTPB HLA-DRB1 ABCG2 CYP2D6 ANK2 CYP11A1 KCNE1 ATP5F1A TPM1 SNCA CALM3 C3 RYR3 FGF2 RPTOR NDUFS4 TSFM UGT1A1 FGF7 APOA1 NGB MSRB2 RTN4 UBC SLC1A3 S100A9 TNFRSF1B HSP90AB1 TIMP2 THBD CDK2 CACNA1S AIFM1 THBS1 MAP2K4 CPT2 TRDN FANCD2 G3BP1 TAC1 DDC NEIL1 DHFR NDUFS6 NR2C2 ATF3 PDK1 GTPBP3 CHKB PXN GPX3 VNN1 SCN2A MYO9A ADSL PLA2G6 CX3CR1 PTK2B TNFRSF10A MT-ND6 COMT NFE2L1 FECH ACTN2 XRCC1 SOD2 BCL2A1 PEX12 FOXO1 BTD IL6 CASP4 FLT1 CNR1 LMNA CD86 ASS1 ACE AKT2 BGLAP UCHL1 SIGMAR1 TRPM2 PFN1 MAPK7 SCARA3 SENP3 EIF2AK3 CCN2 TTPA VDR ACADL FOXO4 TARDBP MYH6 NLRP3 AGER NDUFA1 GIGYF2 PRL MYH7 ALDH3A1 PKLR RRM2B MGMT VKORC1L1 PPP3CA PIK3CG HRH2 AQP1 CAMP HBA1 DRD3 NAGS GLS2 COL2A1 PEX11B HSP90B1 NDUFA6 HMOX2 MAP2K3 RPA1 PTEN SET HPRT1 MTFMT HRH1 PNKP TOP1 ALOX5 DAXX BDNF PTPN11 TNFRSF10B PTK2 CYP11B2 SLC5A7 TF CYP2C9 JUNB UCN2 FCGR3B RARA PC SESN1 OSGIN2 HP PPIA DEPDC5 SELENOT MMD ABCA1 HCRT ACTA1 CDKN1A TGFBR2 CYC1 CFH ADH1C CRH LGALS3 PML C4B PLA2G2A PECAM1 HMOX1 HADHB INSR MT-ATP6 PGD ABCD1 PHYH SLC2A4 UCP2 LRPPRC MSRA GFER UBE2D2 CARS2 APOE ADRB3 NDRG1 MET EGFR PPP1R15A PDE4A SESN2 GHRL TRMT10C SOCS3 NR4A2 ADCYAP1 IKBKB IDO1 IL1RN UBQLN1 SP1 DNM2 VASP CDK1 MYLK EIF4E TSPO PYCR2 HPX CDH1 IL10 EPHA4 DBH ITGAM FIG4 JAK2 SDHB NOS1AP FOXJ1 MAP2K6 NDUFA10 FCGR3A CACNA2D1 KIT HSPB2 ALDH1A1 IL4 SIL1 PRDM10 TNFSF4 DLST TMEM161A MT-ND2 MAPK13 HSD17B4 MRPL44 PLD1 RPS6KB1 HTRA2 ERCC8 TNFAIP3 KLF2 DYNC1H1 SCGB1A1 BLVRB OPRM1 VEGFA MAP2 ENDOG XIAP NOSIP IFNA1 SORD TAT TXN CYP1A2 PRKCA DCTN1 BCL6 GSTM5 ADH1A BECN1 HLA-DRA FN1 GCH1 PPARGC1A CSF3 RETN KDR APC PRKD1 FCGR2B SNCB SDHC LYRM4 LCK PRDX6 PRKAA1 PRKCD CDK6 KNG1 SOD1 NDUFS7 PPP5C MAPKAPK3 NR3C2 CHKA GYG1 CSF1 BCL2L1 GGT1 EGR1 CDH5 TLR5 IL18 ABCC8 CHEK1 H2AX IL2RA NTF3 GRIN1 EIF4G1 HLA-A REN SCN5A EIF2B4 YBX1 CDKN3 MYD88 VIM MLYCD MMP2 RPS6KA5 RHOA PON1 GRM5 SOCS1 OXT GRIN2A SLC6A2 CDKN2B SLC25A3 OPRD1 CXCR1 CRYAB GSTM4 IL1RAPL2 CTLA4 GPX4 MSH2 CYP21A2 GFM2 BRCA2 TTR NDUFB9 F3 GCDH SUMO2 HK1 BCHE SDC1 CDH2 PRPH ATP2A2 DSP KCNQ1 ARG1 XRCC5 PPARG IL12B SLC19A3 ACAD8 AVP NOL3 NDUFA13 VCL MSN TGFBR1 SRC CTSD GADD45A PYGM SELP DGKQ TXNRD1 EPO GPT CD274 ADPRS LANCL1 OGG1 MECP2 IL2RB ITIH4 TARS2 NEK1 C5AR1 ATF2 TH MAP2K1 WRN MAPK8IP1 TXN2 TLR3 UNG ARG2 CHGA HNRNPA1 HNF4A KLRK1 S100A8 MSRB3 KIF1B CALCA TFRC NOX4 HMGB1 AKR1B1 TRPV4 VWF CRYAA MKI67 COQ2 IGF1 TLR7 SHC1 LCAT SELENOK PLA2G4A FUS FH ITGA2 AURKA PVALB EDN1 PON2 NEFL DDAH2 ESR2 XDH MSRB1 TACR1 TRAP1 DNAJB1 EEF2 UNC13A CACNA1A GSTA4 NDUFV2 MAP3K11 FYN REST APOB CD69 UCN CALM1 CCL11 DIABLO MME SERPINA1 TCF7L2 RNF112 PRDX1 PDYN PIK3R2 SLC8A1 TRAF2 NOTCH1 MDH1 IL15 SLC25A13 HTR2A MAOA TXNRD2 KRT18 CAV1 CD38 FMO2 ALDH9A1 ACOX2 BRF2 BAX PDGFRL RB1 NDUFS2 LPA ANXA5 PLA2G7 RNASE3 ADAMTS13 ADM SUMO1 BRAF PDGFRB ETFB PGK1 SERPINE1 ISG15 CACNA1C CFTR MDH2 MT-ND5 ECHS1 XRCC6 NDUFA9 ANXA11 MTHFR ACE2 NFKB1 BCL2L11 SYP KRIT1 TUFM IGF2BP2 CCNA2 FOXO3 OLR1 PRODH C9orf72 SDHD CYGB GLT8D1 GSTM3 BSG MECOM RUNX2 HSPA9 LCN2 CHCHD2 PRKAA2 FOXM1 DRD2 SFXN4 CCNF BRCA1 CFAP410 C4A NDUFV1 XBP1 GCLC DYNLL1 ISCU TTN NOS1 CASP9 PSEN1 ITGAL CCR5 FAS PINK1 LPO ACP1 CCR6 ANGPT1 PTPN1 GCLM EIF2B3 JAZF1 CREBBP AKT1 STUB1 CFI TBK1 HTR1A BBC3 MTOR GFM1 ACHE PGAM5 MAPT COX5A APEX1 TLR8 GADD45B RAC1 CPQ PTGS1 RHOD F8 TECRL EIF2AK4 CALB1 GPX5 MPO KCNJ5 SLC25A20 NEDD8 AGTR1 KRT8 OXSR1 KEAP1 DDAH1 MBL2 SLC22A5 MTR MT-CO2 MRPS34 MT-CYB PTGIS CYP1B1 MAPK3 GRIN2B ATXN1 HTR3A IL23A SYK SELENOP EIF2S1 CXCL8 RAC2 HPSE DRD4 BDKRB2 MMP14 CLU CD44 RAF1 MUTYH NTF4 ERN1 FGF1 ATF4 SCN4B HLA-B PDGFB ENO1 MGST1 NDUFS3 CASP3 SCARB1 AGRN COA8 INS CBS TRPV1 GLO1 HSPA1A CYP4F2 NCF4 BAD STK25 ABCC1 CXCL16 SNCAIP HTR2C PLAT ACO1 H6PD SDHA ATF6 KRAS POLG DSPP HBG2 HSPA5 DYSF DNM1L GZMB AKR1A1 UTRN CRP CYP1A1 PIK3C3 CYP27A1 ATM GLUD1 CXCL9 PPIF EPRS1 SIRT6 ALDH2 PLAUR EHHADH PRNP IDH1 CASP8 NDUFB8 CAPN2 NGFR ETFDH NFU1 PF4 DUOX1 NTRK2 MTO1 PRDX3 CHCHD10 DAPK1 H3C14 NOSTRIN PPIG CYP3A4 CYCS DRD5 CP MAPK11 FMO4 UCP3 HERPUD1 PKM PTGS2 ACADS RYR2 ARNT CD40 BLK IDH2 ADH5 MAP3K5 VDAC1 ICAM1 UCP1 TSC1 SMAD3 LYN BAG3 ERO1A EIF4EBP1 SLC1A2 UBE2L3 OSGIN1 ABCB1 CNTF CR1 IRAK1 PRKCB APP POR IRS1 BMP6 CDKN1B ROCK1 PLCG1 SRXN1 BACH2 PARK7 CYP20A1 ESR1 TNIP1 AHSP TNF SOD3 CASP1 AQP4 TP73 SLPI SERPINH1 ZC3H12A TLR4 FASN IL1A POU5F1 HIF1A MAPKAPK5 HGF GRM1 FARS2 CYP2C8 ADCY10 SCO1 PEPD MRPS16 BMP2 SLC25A4 CYP3A5 SLC2A1 NME1 IL5 OSER1 DLD MBP STAT1 CXCR4 IL11 GSK3B MYC DECR1 AGT STK11 IFNG SST PTS ATR SREBF1 ANG LIN28B ENG OXA1L ADIPOQ P4HB NDUFS8 TAF15 HDAC2 MRPS22 GRN GDNF CD79A COX6B1 E2F1 TACO1 S100B AIF1 MFN2 TPK1 MT-CO1 FAM120A CCL3 SLC6A3 ALDH3A2 CDC25C GLA CYB5A ITGB3 SMAD4 ASPA TYK2 IREB2 TGFB3 SPP1 SLC7A1 GPX2 LDLR DMPK YAP1 SERPINF1 IKBKG VPS13C HDAC9 PAH C1QBP SULT1A3 SLC25A27 NOS2 TBP HSPB1 F5 SLC7A11 CASQ2 IFNB1 G6PD LPL FMO3 CALB2 LTA GSTT1 TIA1 CSF2 PLCB1 CYP2C19 CD36 ADRB1 MMP8 CIITA ACTN4 SETD2 NRF1 MAPK1 KCNH2 NOX1 ANXA2 PDLIM4 ABCC2 DYRK1A SLC25A1 CCND1 HSPA14 EIF2AK1 MMP7 ITGB2 TPT1 FDXR TALDO1 AKAP9 PIK3CA ELN APAF1 FKBP1B ACAD9 ATP5PD SRF GSR H2BC21 TLR6 A2M RYR1 NPPA ADAM17 GSN GLRX NDUFA12 HSPA6 MAPK14 GSTO2 CXCL12 PTPN3 TNFSF10 NPY FGFR1 GSTM1 CYP2A6 VHL SDHAF2 RAD51 TYRP1 EDNRB NAMPT FMO1 CAMKK2 GP1BA TERT ATXN3 PDE5A CCL4 CXCR3 MMP1 GADD45G ATP13A2 MT-ND1 PSIP1 OSM CFLAR ALDH3B1 GSTO1 FMR1 SLC18A2 MRPS14 SDHAF1 HK2 HNF1A FAAH CCL2 MCL1 HSF1 PRKD2 C5 CTTN CALM2 PKP2 ABCC3 FXN TNFSF11 PPOX ATG5 CCR7 CACNB4 TPI1 KCNJ2 IL1R1 CYP19A1 ENC1 NDUFS1 GAPDH TRPA1 RBP4 GLRX2 LTF MAPK8 MTA1 AMPD1 HTT PDCD1 PON3 HAO1 CAMK4 VIP MIF SMAD2 CR2 HSPA1B COX15 EPHA3 STK39 SLC4A1 GSTA1 CALR PCNA ETFA CTSG CAT CASP2 CDKN2A CYP2B6 ELANE GPX1 PDHA1 OXR1 PRKG1 ALB PPARD HADHA CREB1 TREM2 UBQLN2 H2AC18 ERBB4 IL3 ACADM ALOX12 CCK SLC11A2 SELENON SORCS2 CYP2E1 ADORA2A FASLG NR1H4 PRKCZ SERPINA3 IL16 SNAP25 ABL1 CS FABP1 TREX1 PIK3R1 ATXN2 JAK1 PRDX2 MDM2 ELAVL1 CD4 PLG TLR2 TPPP3 PTPN22 CEBPB GSTP1 HSP90AA1 GRB2 OPA1 TGFB2 PENK EIF2AK2 PIK3C2A VCP CDK5 VTN DUSP19 IL6R DHCR24 GAA NOD2 ECE1 TGFB1 MSR1 CD28 CTNNB1 CLEC4A GJA1 ACTB FTL NUDT1 CHMP2B PPARA IL13 IGF2R MAP2K7 KCNT1 BCR GBA1 NRG1 GLUD2 BAK1 PRDX5 MICB MT3 BACE1 SLC1A1 SNTA1 APOH STIP1 SETX VARS2 PFKM DAO TXNIP SLC17A5 MMP3 KIAA0319L CLIC1 PLAU EPX MT-CO3 NR1H2 IRF1 SIRT1 CRAT EEF1A1 ELK1 VIPR1 NTHL1 OPTN KCNE2 LAMP2 EPHX1 CASP7 SIRT2 HSPA4 NQO1 GPX8 OXTR PKD1 HYOU1 CAMK2G UBQLN4 CCS MAPK12 AARS2 CPT1A HSD17B10 CSK NTS RAB5A ITGB1 ADAM10 EPHX2 CDC42 HFE SQSTM1 NFE2L2 QDPR CANX TUBA1B TEK MAP3K7 IL2 HMGCR SUOX NCF2 GLE1 KCNMA1 IL33 RCAN1 ZFAND1 CCL5 CDK4 HDAC1 STAT4 CTSB FIS1 VEGFC NES ANGPT2 IRF5 PTPA ADA MRAP LAMP1 CD80 VAPB STK24 CCNB1 CYBB MUC1 MAPKAPK2 SELE HADH PDIA2 PRKCG CD55 AHR DLG4 MAPK10 SGK1 SOX2 EDNRA FCGR2A SLC40A1 BACH1 HSPG2 LGALS1 PYCR1 IL1B MB TNFRSF11B HMGCL CPOX SLC18A3 IL17A TYR FTH1 AOX1 NFKBIA PTPRC NGF CPT1B MATR3 NEFH ERCC6 GFAP FADD RXRA
Column: IRNF_A_2577849_SM1708.xlsx-Table_S2-Unnamed_5

Genes (2120): SDC3 HSD3B1 KLRK1 ZYG11A UBASH3B PLA2G12B SASH3 EMILIN2 ARHGAP4 NUDT12 SOX4 GLIPR2 RUNDC3B GIMAP4 SPNS3 PSMB8 TTC39C C11orf86 BDKRB1 PIK3CG HYAL1 HPGDS GLTPD2 IQGAP2 NOD2 ESRRG GFRA1 SEZ6L2 NHERF4 LILRB5 RBPMS2 TCF24 COL4A1 CRYL1 H2BC14 GGTA1 CYP26B1 VNN2 MT1F UHRF1 BKGD HIBCH PLIN5 AGXT2 HRG R3HDML CFHR1 SLC9A3 CCND2 CD300A JPT1 HEXB AKR7L GPR65 HLA-B ZNF831 BTK ENPP7 MPST TNNI3K ACOT11 SMIM38 IL12RB1 DOCK11 ADGRE5 SLC5A12 ERFE THY1 TUBA1B PNPLA1 C16orf54 FREM2 ADAMTS1 SLC22A11 PROZ PADI2 SPATA25 AGXT ALDH8A1 PTGDR IL4I1 MKI67 PFKP SLC6A17 QPCT SIGLEC1 CPA3 MT-CO3 MEI1 STRA6 LMX1B DNASE1 CLEC18B DUSP9 NFKBIE COL3A1 CD247 PTPRO PLXNA3 TNFRSF13B PDE10A FBN3 TREH HLA-DMB CYP2B6 RND3 GALNT18 PTGES NEU4 TPSB2 MT-ATP6 SH2D2A SLC2A3 CDHR5 NDNF LY96 GPNMB TRAF1 ABAT CD14 OR51B5 CD74 TLR8 NFKBID PCSK5 FAM222A CCDC80 SGK2 ACBD4 ACE2 TRIM50 LRRC46 PARP15 MS4A2 TSHZ2 OLIG1 ZNF488 IVD CD53 SHBG KCNK10 CAMK2A GPT2 RBP5 PNMA3 BAIAP2 SPON1 MT-ND4L GBA3 MYOF THEM6 PLAAT4 FXYD2 ARHGEF1 RGN SRRM4 MOCS1 RPL28 UGCG CTLA4 BHMT UBE2L6 MT-ND2 GALM EHHADH C5AR1 LILRB3 CASP1 OIT3 JUNB PRKCZ KLF6 FMN2 DPP6 SFN PRSS55 ARHGAP30 TBC1D13 SFXN2 H3C14 SLAMF6 H2AC16 S100A14 CCL22 TWF2 CAT SUSD2 PNPLA3 CES2 BASP1 FCRLB TST DCDC2 APOE DEF6 BATF3 NOS1 FASLG SACK1D TRPC7 GCNT3 CPNE6 GLOD5 TMEM132E AK4 NRK PHLDA3 CD207 NCS1 TNS4 MLXIPL BPI FPR1 ADI1 TMEM120A CNTRL ZEB2 ESPN SPSB4 ZBED2 MSRB1 GIMAP2 PIK3AP1 RAMP1 C3 SYT1 H2AC12 ITM2C KCNK5 CRABP1 TTC36 SDC1 TFF3 CFD DHDH H4C9 TBX21 SLC22A23 CRAT HLA-DQB1 CMBL LGALS9 BCL11B MT-ATP8 CCL21 PPP1R16B TIMD4 ISOC2 CEACAM21 CEL STH OR51Q1 SH3BGRL3 PFN3 CYP4Z1 PDK2 ARHGAP9 TNFRSF1B ADSS1 TMEM106A WAS ACADSB ARMH4 TNFSF8 PAPPA PARP8 PROM1 IL16 CDH6 DGKA LY9 FGD3 MT-ND5 LILRA6 SLAMF8 XPNPEP2 POLD3 MSRA ALDOB SULT1C4 H1-5 LYZ GLUD2 ENO2 HSD17B3 VXN C1RL ANTXR1 EHD2 ALAD CRYM HSPA12A LUM H2BC11 BIN2 ADRB1 C1QTNF7 HADH PLPP4 KLHL6 LST1 SERPINF1 ACY1 FUT5 CALHM6 DGKB SLPI CCL19 BSND RAP1GAP GBP3 C8orf82 SLC33A2 ZFAT RGS9BP IHH PLG H2AC11 RAB7B DUSP15 SCRN2 ACADM PAH OLFML2B SIGLEC6 FOS PLEKHO1 ACKR1 RHBDL1 DIPK2B SLC41A1 SHANK2 TPM1 RORC IL32 UPB1 ENPP6 VPREB3 EDN1 HECW1 HCN3 MYCL CKS2 SFRP2 TACC3 CCR7 GRIA3 TYMP PLP2 ADM2 EDAR DEPP1 GPHRB TMBIM6 C3AR1 UBE2C GSTA1 NRROS TCL1B MTCL3 CYP2W1 GLUD1 ASB15 GPR155 TRAF3IP3 SLC36A2 C1QA GZMK EMP3 INPP5D TNFAIP2 KLHDC7A SLC25A1 ALDH7A1 MS4A4A ADAMTS17 MELTF CCL5 LAMP3 H2BC17 SH3YL1 MYADM FAS PPP1R18 NEBL PPP1R1B SYK PTH1R CASP4 WNT8B DCXR FAH ABCC2 ANKS4B OGDHL KCNJ10 H3C11 GMFG ACAD11 SLAMF7 RUNX1 SFXN1 MYO7A GGT5 APOH HOGA1 TSKU IQSEC3 SH2D1A PODN SERPINF2 SCNN1D TIMP1 ABCC6 CD40LG C1QB STRIT1 ADGRE2 PDLIM4 SERPING1 LAMA2 TRIM6 GABRP CSF2RA PSMB9 C1QL1 TMEM52B IFIT1 MT-ND1 CAMK2N1 PDLIM7 RHBDF2 CLDN8 PON2 SLC2A12 ZNF266 NTM HNF4A STRA8 CXCL16 CTHRC1 SHPK MT1X AOX1 SMOX THPO CALHM2 TMEM45A SLC39A4 PHF19 CLCN5 SMIM34 FMO4 FCMR HSPA6 COL6A3 FCRL5 FNDC4 JAK3 LCK ITGBL1 CCDC148 NHERF1 GLT8D2 GBGT1 KIF26B PSTPIP2 CSF1R BIRC7 H2BC12 MATK FILIP1L IP6K3 H2AC13 SLC7A13 HLA-DMA S100A9 ACTN1 VAV1 KLKB1 ASB9 SPSB1 KLRG1 TRPM2 SLC22A7 DUSP2 ADA2 GJB1 CXCL2 FCER1A C1R ASRGL1 APOM S100B SLC43A1 PLA2R1 DNMT3L MAP4K1 MMP7 EDNRB CD163L1 PDCD4 ZNF385A ATP6V0D2 MAGED4 ABHD14A-ACY1 CYP4A22 PBLD S100A6 PTPN7 SLC7A7 IKZF1 TRIM22 FZD5 H1-3 UBD FLRT1 EBP CYP4F12 WNK4 ABTB3 ACOT12 TPPP2 FSCN1 BMP7 B4GALNT3 STAB1 BAIAP2L2 RPS24 MOGAT2 PTGFRN ARL11 ADAM19 MMP14 CAVIN3 SLC7A9 KCNAB2 TINAG ELN MAGI2 CST7 TMEM89 TUBB3 NCF1 S100A8 FGR FBXO41 FHL3 C7 CTSS PCOLCE C11orf87 FBN1 ITGB6 GJA5 COLGALT1 TMEM72 PEA15 PLD4 LAYN JCHAIN TPM4 ANXA1 TBC1D8B STAT4 AQP6 CGREF1 EFEMP1 HLA-DPA1 CDHR3 DIRAS1 BANK1 ADRB2 MILR1 SIGLEC7 MZB1 RNASET2 ARHGAP25 ACOX1 CTSG CCL18 DOK1 TASL VASP SORD ANKRD44 TM4SF5 CCDC200 CPVL PHLDA2 CAVIN1 MAST4 DOK2 MSC LIMD2 TRAT1 SLC26A9 TRPV1 EPHX2 NGEF HSFY1 EGF TLR7 SLC15A3 RNASE1 DMRTA1 TRPM3 CD300E TLR10 CARD11 HSD17B14 CAMK2B MFAP4 TRPV2 CHI3L2 AMPD1 ST3GAL1 ITGAM COX8A CD8A TUB SNTA1 TRIM71 PLEKHF1 SMIM24 HSPA4L GEM COL7A1 SPI1 AIM2 CD79B RAB27A CMTM2 PECAM1 UNC13D C3orf85 FERMT3 CLCNKA SYT6 HLA-DOA PCDH15 CX3CR1 FADS6 FLI1 VSTM4 SAMHD1 SLC17A9 ZAP70 TIFAB SARDH GZMM TMEM139 EPN3 TNFRSF11B SLC22A8 FUOM DUSP26 CARD9 INPP5J SUSD3 DHRS9 S1PR4 TGM2 PAX5 STARD8 RAC2 KLF15 CD4 TPPP DTX3L SLC5A10 NFATC4 TMT1B ZNF697 ARHGAP15 HDAC7 CALML3 GRB10 IL21R RHCG SEL1L3 GJA1 NEURL2 CD19 TNC FGF9 ALDH4A1 AZGP1 FKBP10 GPD1 SAMD14 NPR3 MYL12A DDC DMXL1 GSTM5 PPARA CH25H CLU EOMES RAB11FIP3 FTCD ABHD6 SPATC1 CXCL1 TAGAP CBFA2T3 ETNPPL H4C12 FER1L6 ADRA2A ACOT6 CDSN MAPT PRLR SLC25A44 LMTK1 ACOT2 SLC25A47 ADAMTS2 IKBKE GCGR INSYN1 RAB11FIP5 MYBL2 VIL1 LHPP KCNE3 INMT CLC NRP2 CCDC88B WDFY4 DLGAP1 CLEC18A HES2 ALX1 GNA15 CLEC17A LRP1 DRC12 ARPC1B ZYX SLC4A9 ACTA2 FN3K SLC2A5 FMNL1 SLC4A1 CD200R1 GAMT THNSL2 NIBAN1 FKBP11 CYP17A1 CYP4F3 FCRL3 ANKRD9 ATP6V1G3 HAPLN4 UCN3 CD37 TNFRSF12A AOC1 CD5 SMPDL3A NAGS PLK3 ITGAL NRL TMEM154 ANO1 DPEP1 CYBB LYN TPSD1 RASD1 BLK CPXM1 SLC25A33 STPG3 SLC23A1 SPON2 PLIN3 COL4A2 IQGAP3 STEAP4 CASTOR1 PARP14 G6PC1 FIBIN RGS10 SLC37A2 HABP2 WFDC2 HMGA1 PSORS1C1 MS4A7 IL1B VASH1 MICOS10-NBL1 TM4SF1 GSTA3 COL1A2 TPX2 CD38 MS4A6A FIGNL2 LGALS4 CYP3A4 FCRL1 LRG1 PCYT2 IRF4 ELF4 NUGGC PDP2 QPRT SPHK2 METTL1 CD72 CD1C DLEC1 MICB ABCC9 GZMH NFAM1 CD22 PRF1 CD300LF AURKB S100A2 EVI2A SLC38A3 NBL1 HLA-DQB2 ZMYND12 RNF152 MARVELD1 RASAL3 SLC6A12 ALDH1L1 TXNDC5 NECAB2 BTG2 GPT IFITM3 SMIM10L2B PHYHIP DCANP1 MX2 LAT2 SYN2 PM20D1 FCRLA ELMO1 FCGR1A VWA5B1 CYP27B1 NR0B2 CTH SERPINB8 AXL CD1D CA4 IKZF3 BMF TLE1 VWF PTPRE GZMA TPSAB1 SIRPG ADAMTS10 CD6 KLRB1 ILDR2 HS3ST1 PRAM1 ADH1B IFI30 PPARGC1A FRMD3 ACMSD SPARC QDPR EMB PLCH2 SBSPON KIF21B PDZK1 SERPINA4 MFAP2 STMN1 SLC9A9 NR1I3 TGFBI ARRB2 IL33 ACAA1 NFATC2 DAO MMP2 CCL2 JAK1 ADHFE1 PAMR1 TYRP1 GNAI2 ATP1B1 ATF3 MNDA HGF ADCY7 SPPL2C TOP2A TNFSF14 SLC16A9 DCN HS6ST2 SLC22A5 LXN CDK18 KCNJ3 SPHK1 ZC3H12A RGS2 MAJIN MAGED4B ETFB SPN P2RY13 SLC1A3 CTSK VDR ELF3 CELF2 HSD17B8 SIGLEC10 DSEL TNFSF10 RPRM CTSV PIK3IP1 NCF4 KIAA0930 OAS2 HSH2D PLK2 TUBA1A LOXL1 FCHO1 TMEM71 C10orf67 CRYAA A2M DOK7 TMSB10 FCGR2A GLIS1 CFB CLEC4C P4HA2 SYPL2 PKLR CYTH4 SLC38A5 C22orf15 FOSL2 FOLR2 SLC22A14 PIK3R5 MT-CO2 MS4A1 DHRS4 TMEM178A GGTLC2 CD24 SERPINE2 CNDP1 CLIC5 YBX2 LOXL2 FGGY PODXL STAT1 TMEM273 FGD2 HDAC6 MPV17L MFSD2A SLFN5 HP SLCO4C1 SRGN LILRA4 IL1R1 CA10 LCP1 SLC7A8 SLC30A2 CDC25B GAS7 CSDC2 ACOX2 GATD3 MDK EXOC3L2 TSPAN32 SSTR1 CYP27A1 OSBPL6 PDLIM1 H2AC17 CD180 PLA2G4F NBPF15 PREX1 ALOX5AP P2RY10 TMIGD1 TCIRG1 SLC10A5 CFH TTC38 MOGAT1 SLFN12L SPAG5 STING1 PDLIM3 GATM TMEM178B VWA8 MACC1 SLC26A7 CHODL AGMAT RASGRP4 KBTBD11 SLC67A1 LAX1 MGAM EPB41L3 SLC9A2 FBP1 ANKRD13D KNG1 COMP CADM3 INHBA MT1H GP1BA ELK3 AQP7B MT-CYB PER3 CDC42SE1 CLDN1 IL18 XYLT1 H3C7 COLEC11 PIK3CD CRB2 XCL2 TESPA1 RNF144B TRPV4 OSCAR REG1A MLKL PTPRCAP KCNN3 GPX7 ADH6 BPHL CD44 CDH11 HAVCR1 ETNK2 P2RX5 FAAH RHBG H4C11 CTXN1 ZDHHC11B BPY2C TPBG BHLHE41 CARMIL2 FCRL2 TFPI2 CGAS FNDC9 GK OXER1 MET VAT1L APOC1 H2BC13 TMPRSS2 SLC38A4 WIPF1 PGGHG RCC1 RPL17 CYB5A MGP KCNH6 FLNA DEPDC7 PCOLCE2 IGLL1 CNN2 CSK DPYS LONRF3 PARVG AKAP12 CD96 PCYOX1 SP110 SLC5A11 VEGFA SYCE2 TMC8 KCNJ8 CYP2J2 TLR2 APOBEC3G FN1 IRF9 LINGO3 CFAP57 TMEM61 PNMA6A SLC25A10 TCL1A AGAP2 IFITM1 IFITM2 FAM20C DOCK10 GREB1 ASS1 HAS2 SELP LDHD PEPD IGFLR1 ERVH48-1 SNX20 SLC16A7 SEMA6B DPF3 DLGAP2 ASPA DBH SLC3A2 GXYLT2 PTGER2 IL2RB DERL3 LAMA4 MFNG NIBAN3 PLA2G2D ADA ZGPAT SYT11 CD3D IL7 ASL MYLK3 NFKB2 TBC1D10C CD3G ITGB2 PKP2 BCL2A1 TAGLN THEMIS2 SLC34A3 SLC25A42 MTTP NHEJ1 SMAP2 CCDC3 CCR6 RGS19 CLDN3 HCLS1 WT1 HLA-DRB1 AMDHD1 LPAR1 CORO1A PLPP2 DIP2C ALOX5 ALDH1A3 SOD2 RALYL ALLC B2M SLC34A1 TRIM10 RGS1 POU2AF1 DMGDH KCTD17 RAP2B GAB3 EYA2 CCL8 YWHAH HSD3B2 C1orf210 PDZD2 GPHRA MSR1 GIMAP5 IRF7 IRF1 ZBP1 CCL4 PALM OPLAH BGN SHISAL2A RRAGD HOPX JAML PROM2 GAL3ST1 RBM20 LRP2 GRAP2 KLRC4-KLRK1 SYDE2 LAIR2 PTGS1 HSD11B2 CCR5 LOC102724023 UCP2 GLDC FABP1 ITK PATL2 GPX8 ITGB4 HSFY2 IL24 SP140L ANKRD24 CYP2E1 HMGCS2 LPAR2 TLR6 CD84 H2BC10 TMEM143 FNDC1 BTN3A1 IGL CFAP126 NFKBIZ HRH1 MARCKSL1 CCN3 EVL GDF15 CDKN1A TNXB IL27RA STARD5 SLC60A1 TAC1 CLIC6 PVRIG MAN2B1 GLB1L2 FOXJ1 KIF3C LILRB4 SEMA3B PLAC8 A1CF SRPX ITGB3 PLGLB2 TRPM6 REN CXCL10 IYD S100A4 PSAT1 SFRP1 ST8SIA4 ATP2A3 COL1A1 CP ARRDC2 CDC7 PLCL1 MRLN FSTL4 IFNAR2 IL10RB ACE L2HGDH RDH12 FCRL6 PTPRC KCNJ12 GABRE ACSM1 BIRC3 PXDN SLC16A12 GIMAP1-GIMAP5 SLC13A3 FGF5 CDC42EP1 SLIT2 RNASE6 KCNN2 VSIG4 GBP2 PRKCB BMP1 FSTL3 EHBP1L1 LIX1 REG3G MRO HEYL PEBP1 TTC9 PCK1 PRODH TMC6 LAPTM5 H4C13 LZTS3 LOC102723475 CD69 S100A11 GCDH SLC43A3 PVALB RHOG MYO9B LILRB2 TPSG1 RASGRP2 TSPAN13 NKG7 HCST AXIN2 MMP9 MCL1 HLA-DRA RNF224 CD79A CD244 APOBR PPM1M TNF HLA-F CA12 ENPP3 CARD16 TMEM52 MRC1 DOCK2 PLEKHD1 CTSW TACO1 CUBN ACOT4 HLA-DQA1 H3C2 CLDN4 SLC26A6 NABP1 LCN2 ERICH4 ASF1B MICAL2 CSF3R PDLIM2 HAPLN3 KCTD12 TNFRSF21 AKNA GNG2 GPAT3 DHRS11 HAGH HSPB8 FUT6 SLC22A13 KLK7 DOK3 D2HGDH GHR CCR4 CXCR3 PANX2 ZDHHC11 ACSM3 PDXP SLFN11 GGT6 AHNAK2 ANXA5 PDPR CYP2S1 SLC1A7 CNNM2 FAM78A P2RX1 TACSTD2 AMN NCMAP SECTM1 TMEM184A PLSCR1 PPFIA4 POU2F2 LMNB1 PCLO FGFR3 NRSN1 SMIM1 SLC2A9 FOLH1 FAM151A MMP11 CD1E CAPN6 RASSF5 RAB31 DHRS4L2 TM6SF2 TEF FCGR2B XYLB ARHGDIB ADRA2B P2RY8 LTB FRMD1 ALDH5A1 NQO2 CCDC69 DSCAML1 BAZ1A C16orf89 FOLR1 LRRTM1 FCN1 ARHGAP40 MS4A4E COL19A1 CLCNKB PTGR1 BCL3 SLAMF1 CCR2 CD27 H3C13 FBLIM1 THEMIS PROC FRG2C TNFRSF13C APOBEC3D VMP1 NELL2 C2orf72 NLRP3 H2BC7 EMX1 MT3 ARL4C FUT7 PLPPR1 HPN GPR174 PRX GLYATL1 AGR2 PYCARD TBC1D24 C2 SLC25A34 KHK ITGA5 HNF1A IDO2 SLC2A6 HYKK IL7R RGS4 XBP1 H2AC15 ATP6V0E2 RPS19 LRRK1 SLC16A10 CSF2RB C1orf115 JUN COL5A2 MARCHF1 SUGCT NRP1 KLHL3 CRACR2A PTPN22 TTBK1 LMO1 AEBP1 COL15A1 H2AC14 OSGIN1 IGF2BP1 NLRP6 CYP1B1 FSTL1 SACK1G SLC39A5 CACNA1H DMRT2 CHST15 SH3GL2 ADRA1B VIM SLC31A1 FGF7 MCAT TAPBP MSH3 ITPR3 GYPC GZMB LHFPL6 LOC102724652 SVEP1 MEFV TBXAS1 CYTIP NRTN COL8A1 SELL SMIM32 AKAP1 OR51B6 UGT2B7 H3C8 LY86 IGSF11 BTN3A2 CEND1 ASPNAT NCOR2 CCN1 KL LAMP5 IL34 RIPOR2 CD300LB ETS1 ARRDC5 FOXI1 ALDH6A1 IL9 F13A1 MOXD1 EGR1 CES3 RHOH CDH3 GSTA2 CDH20 FXYD5 PRAP1 PC SIPA1 SEC24D CD33 CHAD CYRIA SLC43A2 MTARC2 PRDM7 GRAMD1B F3 TRIM15 ARHGAP28 H3C15 LPA MCUR1 KRT19 PRKN CCDC183 S100A10 CPN2 BTN2A2 PLAUR OR51B4 IER3 CDHR2 DRICH1 RHOU GPR137B STK10 PAG1 MYCN TLR1 P2RX7 NAT8 CLEC4F GIPC2 INSRR NCR3 SLC10A2 HNF4G GLIPR1 PIM2 SOX9 CLEC12A UGT3A2 AQP7 CRIP1 SELENBP1 DIPK1B DEFB1 PHF21B LAMC2 EPHA2 SHMT1 LRRC25 SLC6A18 SPARCL1 PRDM16 PLCB2 CHP2 RUNX3 PCSK1N SYT7 SFXN5 CLEC2B RASA3 HDHD3 MYO1F TPM2 SLC37A4 CBLN3 TREM2 KIRREL2 C19orf33 GRK6 MIOX GRHPR PTPN6 SIGLEC5 CD48 KIAA1191 PLEK CNPY3 ALDH3A2 APBA2 MEPE MACROD1 TMEM82 C10orf62 UBE2QL1 NPHS1 CAPN13 ALDH2 LTF AKR7A3 FHL1 BHMT2 C1S SLC51B C1QTNF1 CSTA CLEC2D APOL1 SPOCK1 GABRB2 BATF HAO2 FBXO21 CXCL6 IFI27L2 SCN8A TAX1BP3 GALK1 SOWAHB PLTP TIMP2 MISP3 NCKAP1L ARID5A HACL2 FCGR3A CYP8B1 FBLN1 CCL3 EDN2 STUM CYP3A7-CYP3A51P FCER2 PAQR7 FLT3 BBC3 RTP4 NDRG1 SPATA31E1 RCN1 CYP3A7 SLC22A24 BTN3A3 TMEM207 NLRC5 LBP REEP4 FLT3LG HK3 IGLL5 AFMID LOC102723407 CEBPB PHYHD1 MYORG SLC13A2 STC2 SERPINC1 SYT13 RAC3 ARHGAP45 LSP1 ARSB ANXA3 AQP1 DHTKD1 ISG20 TNNT2 HLA-DOB SAMSN1 MT-ND4 DAPP1 NMI APBB1IP ALDH1B1 GBP5 ALB ATP8B2 TMEM174 RIPK3 TGFBR3L RPL17-C18orf32 RNF212B ACSM2B CHDH MCRIP2 ANGPTL3 MROH7 TMEM192 COL8A2 CCL11 REEP6 NPDC1 C11orf96 PTGER3 LIF SRARP ZFP36L1 RUBCNL GAL3ST4 DYNLT4 TAGLN2 SIT1 NKAIN4 SLC26A1 MT-ND3 SEMA4G DPP4 SLC6A13 ANXA2 AS3MT CLEC18C SCNN1B THBS2 FAM131C KCNA3 ALDH3B1 ZCCHC24 PTN TNFAIP3 PITPNM3 HPGD FES NPB GCH1 CD163 ABCC1 TESC NCF2 SLC22A6 ITGA4 TTC39A PHYH SLC12A6 FYB1 RASSF2 SLC4A4 TDO2 PARD6G H3C12 GARIN6 RILP PTTG1 CTSZ SYTL1 MTARC1 ANPEP IDH1 INSR ARSF COL14A1 H2BC15 PAPPA2 FMO1 WDR72 ZFP36 HAAO SLC6A19 TMEM38A ITGB1 SLC34A2 PLEKHA4 CD101 ITGAX LOXL4 CD7 MST1 GPSM3 IL2RA ASPDH CYBRD1 MYO1G ALS2CL IQGAP1 SAPCD2 SLC30A8 SERPINB9 MUC4 PRODH2 HELT SEMA6C GGACT CHRNA4 CLEC7A LAIR1 SELPLG LRRN4 SERPINA6 GLI1 CACNA1E RELB TIPE2 SLC25A48 CD52 GAPT AIF1 LGALS1 PXMP2 CATIP EMILIN1 VCAN NELL1 SLA2 KCNN4 TMEM54 NUDT8 UGT3A1 KMO ACO2 MPEG1 DDN ST6GAL1 ACSM5 GDPD4 SUCLG1 CYSRT1 RCAN3 FMOD CIITA PRRX1 ABHD14A GFI1 WNT10A UBASH3A SORCS1 EFHD2 PDGFRB CPZ SOST FHL2 TKFC SAT2 C11orf21 MAOB GIMAP7 ECHDC3 ADIRF FCER1G CD28 SLC22A12 PANK1 PLEKHA6 SOCS3 ENC1 FAM131B EBI3 H3C10 LAT GPR141 ENTPD5 MYC STK17B RRAD FGF1 PDE4B PLCD4 ESPL1 PRR5 LIN52 GMIP CIMAP1B HDC ANKS1B GLYAT CLEC10A GALNT17 GLYCTK GRIN2A RTTN NPY ORM2 MCUB TMEM132A ATP6V1B1 CCL13 CYP4A11 PTP4A3 SLC23A3 TGFB1 CST6 MTNR1A HCK ANKRD63 EEFSEC FUT3 CD300C CYFIP2 VCAM1 GHDC RELT PCK2 TYRO3 TMSB4X CFP MME APOBEC3C ZSWIM4 TES DPEP2 SLC12A3 PIK3R6 TNFAIP8 LCP2 SLIT3 S100A3 CDNF BCL11A ACY3 H2BC26 IRF8 COL5A1 ESRRB PRDM1 SLC28A1 PTAFR CXCL8 SCML4 BBOF1 TRANK1 NXN PYDC5 MTHFD1L CAMSAP3 STMN3 GP2 PLEKHO2 SERPINA5 ARHGAP22 GAD1 ADAM12 IDNK CD2 CPE ANK2 SLA KRT80 TLN2 IL2RG SH3BP1 H2BC9 KRT18 EMP1 SLC2A4RG RUNX2 SLC4A11 ICAM1 ALPL BMAL2 SP140 LOC102724971 ACO1 RARRES1 PFKFB1 COL16A1 TMEM213 AHR NTSR1 SLC51A AKR7A2 NIBAN2 AHCY RBP4 PLA2G4A AMY2B NLRP1 IGDCC4 CRLF1 GASK1B C5orf58 GRK2 SERPINA3 NAPRT JSRP1 MT-ND6 MICALL2 AFM SALL3 PECR RNF213 TUBAL3 RASSF3 RPL36A ASB13 KRT7 F11 LILRB1 PIPOX CGNL1 GNLY DRD5 SLC16A13 CD86 FMO5 HPD PIGR SULF1 KLK1 TYROBP ISLR CAPN8 FPR3 PHGDH CYBC1 CD209 LIME1 SIGLEC9 IL10RA MOGAT3 RDH8 GCAT ECHS1 MARCKS CABP1 SFTA2 CD3E ACSF2 USP2 TAP1 SPIB PMP22 CHI3L1 C1QC NNMT CXCR4 HLA-DPB1 PDGFRA OSMR CRIP3 TMC1 IFI16 STAMBPL1 PSTPIP1 ICOS SEMA6D
Column: IRNF_A_2577849_SM1708.xlsx-Table_S3-Supplementary_Table_3_Differentially_expressed_genes_between_late_and_early_DKD_patients_n_2_833_DEGs

Paper: PMC12573553 (part 1 of 2)
